Paper: PMC11617367
Source: Rummagene, which extracts columns of genes from supplementary tables. Genes are given as human symbols even where the study used another organism, and not in the table's order.

Column: fmolb-11-1483933.nxml-TABLE_2-Gene
Genes (16): TRERF1 KCNJ11 DLG4 NPAT ZNF48 HERC1 GPC4 RASA2 CDK5RAP3 USP9Y FLT1 ITIH5 SAA2 IFT74 EFNB3 TEP1

Column: fmolb-11-1483933.nxml-TABLE_3-Gene
Genes (9): ASB7 SH3GL1 QRFP ZNF347 PFN2 INTS6L SIPA1L1 LRIG1 ZNF880

Column: fmolb-11-1483933.nxml-TABLE_5-Gene; Table2.xls-Sheet1-gene
Genes (7): HPR TF A2M C9 ALB C3 PZP

Column: Table1.xls-Sheet1-gene
Genes (765): DNAH5 PEX10 USP9Y GRWD1 IRS4 SLCO2B1 GPX3 DOCK1 ARHGAP32 C9 JADE1 C1QB PPP4R2 CCDC117 OR52R1 YWHAG DIPK1C SORCS3 IGL ANKRD35 BICDL2 NPTX1 HBZ NUP205 FUS SLC39A1 HNRNPA3 PIAS2 IGSF8 MVD RPS7 PROS1 KRT9 TNIK COL13A1 CHRNB1 MON2 ZNF530 SLC4A11 SERPINA4 HERC1 SRP14 PTX4 KMT2E DNAI1 SIRT6 RP1 KNG1 ZCCHC14 ZNF557 MUSTN1 DLGAP4 ECSCR SCARF2 POLD3 HEG1 HSPD1 TDRD6 REEP6 IFT74 GPX1 APOE ZNF772 AHNAK ITIH3 CEP55 HPR ARHGAP35 VTN ZNF782 NIT1 C4B ZNF7 C4BPA SYVN1 PPM1N ZNF354B ZDHHC2 WDR46 LAMC3 CANX BCL9L CUBN SACK1C SLC71A1 NKX2-4 LUZP1 BPNT2 CD84 NLGN3 GATAD2B JPH1 CARS1 NUP214 RCCD1 C1QA ADGRE2 ITPR2 TNKS2 C1QC ZNF483 ASAP3 RP1L1 AHCTF1 IGLL1 SETD1A RERGL ITIH1 HFE PPBP TTC19 ZNF383 ZNF586 C1S SAA2 USP31 SERPING1 TTBK2 LORICRIN FBXO47 ATP13A1 POU5F2 TAF3 HEPH TCTN3 KCNMA1 ITIH2 MEI1 CPLANE1 HMGN2 VIPR2 ZNF23 HPX IRF8 MZT2B LRCH4 NCBP1 TNFRSF6B APOL1 PON1 CALU ZNF879 GPX5 PDIK1L C3 BSN RLIM MMP16 DNAH11 SOSTDC1 MYH7B FGFBP1 GPNMB SDAD1 TJP1 CDH18 PKD1L1 PHKG1 KDM5D MAGED4 MLIP KRT26 C1R APOC2 EVX2 CFHR3 ARHGEF17 PROZ VIM IGLL5 EDC4 LRRC55 ZFP3 CAPS2 FZD6 FAM120C KRT77 CENPC GPX6 PKD1 PZP ZNF135 CLEC3B IGFBP3 ZNF264 CFAP43 IFFO2 ARMH2 IRAK4 FTO SLC5A2 PPP1R26 AFM ZNF599 SELENOP SLC22A14 OSBP FGD5 SVIL MAST1 AMBP DRD4 EPB41L2 KRT1 ADGRA2 MLLT6 NANOS1 PKDREJ PF4 TBKBP1 THRA IZUMO1 ACOT11 TMEM156 ABLIM1 NCSTN F13B CFB PRSS3 TONSL COL21A1 BICRA STAT4 CA8 MEX3B PEAK3 NALF2 CA1 JCAD VIPAS39 ZNF48 TTR ALB ANK3 ANKAR ZKSCAN1 C11orf24 MTMR3 PGLYRP2 ANKRD23 CCDC85C CCT5 PLG JPH2 WDR87 ARID1B ZNF554 KRT10 PGAP4 CHD9 KPNA3 SCAF1 ENO1 SERPINA7 MST1 ECD SOX4 ASPM PON2 CFHR2 PCLO SH3PXD2A ADH4 OMA1 RAB26 GTF2A1L SYTL4 SMARCA5 C10orf71 TET2 CFHR4 C8B ALDH8A1 ORM2 ZNF300 BTBD2 COPS8 WDPCP EP300 MAP7D2 PPME1 PVRIG TLN1 YWHAZ NFIX IARS2 MEGF10 DACH1 KRT6B RNF213 SERPINA1 GTPBP6 ZNF416 NUCB1 HBE1 TPR HBG2 APOH APOB FAM124B ADGRV1 MORC1 MARCKS LPA HBB ZSWIM1 PURA SERPINA6 TRERF1 AKNAD1 TUSC2 LRRC34 MATN2 SRRM1 TCEA3 KRT5 SALL1 CD96 SAA1 SPMIP7 PRDM6 FAM76B NR1I2 HEATR4 HSPA8 CFAP97 DNAAF1 ITIH5 PALM EPPK1 GSK3B FBXL5 UST FREM3 GCC2 ZNF497 TSLIG3B LVRN GSPT1 OR8A1 ALK DDX28 FAM110D ZNF12 KRT2 ATL1 MIEF2 GPLD1 PLEKHM3 SYNGAP1 SLC9A5 ZZEF1 ABL2 C8G AGT YWHAH KDM5B A2ML1 CCDC112 SERPINA2 SERPINF1 CP EIF2AK4 FGA POU4F1 CEP250 ZNF615 C6 HCRTR2 HNRNPA1 BDP1 CNST ZNF569 GAS2L1 IGF1R LRP8 TG ACTB ATRN KBTBD6 MAFA ZNF84 BRD4 SENP7 SRCAP OR8D1 KRTAP26-1 CFP SPPL2A ZFP2 ZNF589 ZNF304 ZNF33B ICE2 APOA2 CLEC18C EP400 P3H1 ATG7 ACTA2 PPIA SYNE1 FBXL19 CPN2 NTN4 TUBB TMEM198 ZNF541 HYAL3 RIC1 ZFP28 RBP4 VAX1 CDK7 AP2A2 ZNF671 APOD GC ZNF517 AGMAT TNRC18 COL14A1 F11 HSPBP1 ZNF843 SERPINA3 GLIS1 PCDHGA11 COL17A1 MIDEAS KHSRP KAT6B KRT75 TNFRSF25 FLT1 GUF1 FGB FBXL13 REPS1 GPR6 FZD8 ZNF132 LMX1A UBN2 ZSCAN12 WDR74 GSK3A GABBR1 BMPR1B ZNF26 ZNF613 LUM C2 MARCOL ZNF624 NOVA2 ZNF470 ATAD2B SERPINF2 KNL1 FAM76A F2 C8A FOXE3 GABPB2 CCNB3 HP ZNF329 FHOD3 PI16 PLGLB2 ANKRD2 PDS5B NFX1 ZNF77 BFSP1 C5 KIF20B ZNF184 A1BG SLC24A4 ACVR1B ZNF157 LRG1 FERRY3 TMPRSS11E CFH C4A RALY GATA4 SLC25A11 MBLAC2 SNAP47 PHLPP1 ZNF594 VPS13C FAM3A TRIO ZNF189 GINS4 CPO SNRNP200 ZKSCAN8 FERD3L VPS16 APOM HBG1 F8 CFHR1 TMEM174 ZNF658 SF3B1 LYPD5 PEX6 FAT2 FMN1 RABEP1 CFI NT5C3B PDZRN3 TOM1L2 ZNF106 XKR9 FECH YWHAQ VWF OPALIN PLXNA4 ZNF37A DALRD3 SAA4 ZNF346 TUBA4A CD5L SSC5D POTEE F10 PNN ZNF462 ZIC2 ATRIP C7 YWHAB CPB2 ADGRB1 RBM5 CDC5L ORM1 GPC4 SPATA20 SLC13A4 ALDH6A1 VAT1 HBD GSN MTSS1 KPNA2 ZIK1 HBA1 ZNF211 ABCB8 HRG TMEM121B KLC4 POLG2 SRRM2 CCDC138 ARID1A DNAH8 CDIP1 LAMC1 FOXI1 MACF1 AAK1 PGR ZNF485 CCDC73 ZNF792 PTPRU LIAT1 HRNR CBX4 SIGLEC1 HOXB3 CCN2 LRCH3 GCN1 THBS1 CSNK2A2IP KCNJ11 BRD7 RIMBP3C NATD1 ADAMTS9 ZFP62 CUTA FBLN1 USP2 B4GALT2 SERPIND1 CNDP1 TTC28 APCS LEMD3 MROH7 CPAMD8 DLG4 LOC102724971 VAMP7 COPS2 CNPY3 IPCEF1 RNF183 NCKAP5 ITGA1 FN1 NAA15 ODC1 PKN3 KMT2A JCHAIN MYO3B CFAP70 PLD3 DNAH17 PPP1R10 BTBD16 DAXX SCN1B CAPN11 ITIH4 TTN AHSG APOC3 SRP68 BHLHE22 FLG2 RAD50 ATP9A ZNF19 SNTA1 NBR1 TF CHERP MMRN1 ZNF892 APOC1 ADGRD2 CES5A PRR4 FBXL17 USP36 HIP1 TOP2B ST8SIA1 RAE1 DPF2 FOXD3 VCPKMT SAC3D1 OSBPL3 DDX4 RET PTF1A ARHGEF10L BBS12 LRRCC1 KLHL6 RASA2 ACSF3 ZFP1 HNRNPA2B1 TEP1 SOX21 LOC102723407 MAL2 KLKB1 COQ3 PRR36 F12 MOV10 HSPG2 ACAN ZFHX3 PDLIM1 BCL9 LTF A2M MANBA AOX1 MELTF PXYLP1 ZNF568 NPHS1 OCA2 TBC1D31 TMEFF1 AAAS ALS2CL FCN3 TCEA1 ZFP69B ZNF3 AZGP1 LAMB4 PRDM2 SERPINC1 ZNF749 SZT2 DNAH14 NKX2-6 SETD2 IGF2BP3 ZNF471 EFNB3 IFT70A LMBRD2 AFP CDK5RAP3 BAIAP2L1 DNAJC25 KMT2D LIMS1 NADK MSH6 ZNF835 ZFP37 FASN FREM1 CARD9 PNMA1 ACTR1A ING3 ACE MEF2D APOA1 ZKSCAN7 F9 MMP11 ZNF510 HIVEP1 MUC16 CCNT1 LAMA5 BEND3 C4BPB COL6A6 GALE MYH9 DCDC2 MYL7 CELSR2 PRR12 ROR2 GPR3 ZNF16 NEK9 ZNF134 APOA4 IGFALS UBR4 NPAT CLU KLHL1 E2F3
